Source: Rummagene, which extracts columns of genes from supplementary tables. Genes are given as human symbols even where the study used another organism, and not in the table's order.

Genes (17): MITF KIF21A CA12 ELP2 PICALM GPD2 NFIC TLK1 KCTD10 ANKHD1 APTX AMZ2 NCOR1 PPFIBP2 GMPR2 RABGAP1L EXOC6
Column: 1752-0509-7-S5-S7-S4.xlsx-File4-Gene_geneSymbol
Caption: have been reported to be associated with cell proliferation or cancer progression (Additional File **4**)  Additional file 417 genes have two or more isoforms differentially expressed with opposite change directions  Click here for file

Genes (37): CDHR4 TMEM150C RYR2 SPRR3 MMP3 OTX1 HAS1 ENPP5 FLRT3 OTOF CILP ATP8B3 SLC17A9 NPR3 PODNL1 ARMC12 DLX4 WFDC10B SAA1 COL7A1 CDCA3 ZIC2 RAD54L SERPINA3 ITGA8 NKX2-8 GPRC5A ITPKA WDR72 MMP17 FOXA1 SLC16A12 IGDCC4 PGLYRP2 ACTN2 LBX2 RASEF
Column: 1752-0509-7-S5-S7-S6.xlsx-File6-Gene
Caption: gene and isoform expression signatures are predictive of the risk of cancer death. The 1**6**  Additional file 639 genes whose expression abundance is predictive of increased risk of cancer death in stage II and III patients  Click here for file

Genes (1527): NCOR1 BTN2A1 RYR2 HHAT GPD2 FLT1 NEIL1 DOCK4 VAV3 RCHY1 NOS1AP NOSTRIN ALPL SRCAP USP33 PPA2 LNX1 CYP39A1 FAHD1 KLHL32 CLN3 RAB11FIP2 FSTL4 MID2 GPRC5C STARD4 RASA2 WWOX OTX1 DCAF8 RBMS1 ALDH6A1 PI3 EFNA5 TBC1D14 IPO5 SERPING1 DHDH ACADSB MFSD2B PTPRH CRB3 CLN6 FERMT2 CATSPER1 APTX KDM5B IL33R SLC24A1 SLC38A5 ILDR2 OVOL1 CPA6 GLS PRKAB2 PARD3 DHX38 FAM168A ITPK1 TUBA3D NBEA APOL1 ZNF426 DENND1C KITLG LTF PALS1 CCDC68 MAPT TGFB2 DGKH ZNF320 LMO2 ADGRE1 PXN ZFP92 BMX SLC2A9 SH3GLB1 PTPRA FAT4 EXD2 GLP1R ZNF844 PPP1R16B FGFR3 CHST6 KCTD10 NADK2 AK7 CLCN5 GHR GRB10 DNAJC16 SINHCAF NUP214 FMO3 LPXN GPR155 ZNF577 TMEM174 TDG ECRG4 TRIM33 SLC5A10 WIPF1 USP40 SCAMP5 INHBE ZNF473 PRKAA1 PDE7B PLEKHA2 SOS2 DDX3X NFASC SLC38A1 PLEKHH1 TTC22 SLC43A2 SGK1 DIXDC1 ZFX ACSS3 ALG10B H1-4 CERS2 SELENOP CYB561D1 SV2C ARHGAP12 MELTF TEF AGTR1 HYCC2 C1S RNF43 H3C4 MFSD8 RNF168 PPM1L CILP SLC25A48 TMEM220 SCGN SLC10A2 KIF26A CRAT LDB2 SLC39A3 NARS1 VLDLR CFL2 KIAA0040 CD70 HOOK1 INTS2 FBXL5 PPP2R2C PHF6 SLC16A12 CXCL13 SLC35E2B SAMD12 STK32B ARMC5 TOM1L1 IQSEC3 MFAP3L BPGM PGCKA1 C2orf72 WT1 MARVELD2 ZNF284 SOSTDC1 MUC12 SHISA9 KIF21A ACAA2 MAP4K3 CIPC NUBPL FAXDC2 RNASEL CHTF8 CLEC18B SLC12A2 CWF19L1 CTBP2 SEC22C USP3 MEIS1 BIRC5 DCTD TMEM132A FNIP1 GFOD1 QTGAL AQP1 PCNP CTHRC1 EPB41L5 BNC2 GALNT15 ZNF763 SLC18A2 ARHGAP32 TMED8 PLCB1 ERMAP SLC22A12 OSBPL1A TMEM260 LAMP2 CFAP300 CYB561 MTARC2 RECK ANXA8L1 TP53I11 ANKS1A NGEF RPS6KA2 PIK3C2A GABRG1 MAGED2 PCSK5 RAD54L2 PER3 ERICH5 GTSE1 BEND7 BATF CMA1 SLC39A8 TMEM143 SIGIRR NR2C1 RTKN2 DEF8 CDC42EP4 PDS5A BTRC FAM13A ANKHD1-EIF4EBP3 TRIM2 BCL6B CPPED1 SERPINF1 LAG3 EIF4E ANKRD22 IL20RB RNF152 ZBED2 ATP2B2 GNE GALR1 MGRN1 RARB CCM2L COL19A1 ENTPD5 PHC3 AFF1 EMX2 ALDH1L1 KDELR3 SLC17A9 FUS MID1 SLC17A1 ARMCX5-GPRASP2 NEIL3 PCDH10 NLRP14 FRMD1 ACER2 GLYATL1 MMP3 SOCS4 AP2A2 TIAL1 ADGRG6 ING3 ASIP KCNJ16 ATP7B ZMYM2 KAT7 CUX1 TLR4 DPP8 GFPT2 SMC2 KHK DNM2 KYAT1 RFX2 SPRY4 ARHGAP8 SOX6 HBG1 SNX13 DRAM1 UBE2C SULT1C4 DDX25 BLTP1 CHST9 PTK2 TMEM38A KLF12 KLF6 MOCOS DUSP18 TPPP ZNF549 GCLC PGAP4 SLCO5A1 DNAJC28 ECPAS DOCK8 MPPED2 SLC35F1 GLUL WTAP SAA4 ENOSF1 CPNE7 HECW2 LARS2 TOR1AIP1 CYS1 PIGG DHRS13 CNGA1 CGN ABTB1 LDAF1 FZD6 STRN PYCR1 SERINC5 GALNT11 PPARG FANCE PKN2 MTHFD2L MBNL2 KYAT3 KIF18B PMCH PDZRN3 NEB LIN7A ABCA5 CDK5R2 TOP2B AMZ2 NHLRC2 TRPM3 RMDN2 HEATR5A ZNF780A GUSB DDR1 TNFSF15 ZBED5 AKAP13 PTCHD4 CYSLTR1 PPP2R5C KIF14 HNRNPA1L2 SIPA1L1 NHSL2 CLTRN MYLK4 ERLIN2 RALGAPA1 SYN3 FAM135A SH2D3C THRB ANKHD1 TRPC6 SLC2A11 TTC39B SORT1 PTPN13 BAZ2B SPARCL1 ACLY UBXN7 INPP4B TMEM204 FAM149A ATP11A USP46 COL4A3 UBAP1 SERGEF BIN1 FLRT3 CCDC171 COBL XRRA1 PRAME ZNF677 WWP2 LRP2BP ANO4 ATP2B1 ARHGEF38 DGLUCY PRXL2A TNPO1 OIT3 ARHGAP6 B3GALT1 EBF2 TM7SF2 TCEANC GK TFIP11 EPHA10 IGF1R ZNF559 LEPR EFCAB14 PPP3CB KANSL3 GPR17 MPV17L USP48 IGSF3 TRIM32 VIPR1 PTH1R STAG2 BZW1 PARPBP GPRASP3 GBA3 MLH3 PSEN1 AP1B1 HIKESHI GRIK3 SORBS2 FNBP1L ANGPT1 HIRA CDH5 ZMYND8 RABGAP1L SEMA6D COL7A1 ENPP2 MYO1C FGF1 PREPL ADCY5 ST6GALNAC3 SPIN1 SH2D2A BBX METTL26 MVK GPHRA FAM124B DGKE FHL5 RNFT1 AIF1L CCT6B ITGA6 PTTG1 TFEB FGF12 NOVA1 PPME1 CDH16 SHROOM3 FGD5 HAO2 TBC1D5 PPFIBP2 KIAA0930 MASP1 SERPINI1 WLS TMEM252 B4GALT6 ILDR1 SLC14A1 TBC1D1 ACOT11 RIMKLB SLC5A4 RUNDC3B ASPM PKM CDC14B BDP1 SEMA3D RERGL SLC16A9 NINL PAIP2B KCNAB1 KCTD16 SNRPN TEX9 CYYR1 ACO1 ANKRD12 BTNL9 CDK17 TMEM8B SGSM1 LARGE2 PEBP4 EPB41L1 ATP1A1 COL21A1 ERBB2 TPM2 SNX6 F11 SLC22A24 GIPC2 AOX1 ARB2A MOSPD1 ATE1 ANO3 EXOC6 ARSJ PARP12 SCOC MAT1A PHLDB2 KLHDC1 TREM1 SORL1 TEK MXI1 PLAA USP2 ATP5F1A NAA60 MATCAP2 SLC39A9 KMT2C GARIN2 DHCR24 ARC TUBGCP6 C1R PSMD12 BHMT METTL24 C1QL1 TRIM41 ATP6V0D1 RIPOR3 EVI5 ZFP90 FAM13C RORC ZNF687 CCNG2 TMEM64 PFKP TLE2 GLCE PHACTR2 PIK3C2B RAPGEF3 NSUN7 RIN2 SNORC CYP4X1 FAM227B AUTS2 TEX19 MOB1B SIRT1 SPATA13 MED16 OR13A1 DAB2IP VAMP7 AMOT GDAP1 IDS IQCH ZBTB16 ZCWPW2 HSPG2 RC3H2 STOX2 IL36R DMRTA1 GJA5 MUC20 C2CD5 TLK1 H2AC8 ZNF217 PHACTR1 CETP LRIG3 HIPK1 ABHD6 NDUFAF7 MYO9A MCTP2 CNOT6L USP53 FHIP1A MLNR DAW1 OTUD7A MS4A2 NFIX ATG14 KLHL5 PCK1 RAB40B C2CD2 DHX57 ANKRD42 USP8 SLC10A7 SLC6A18 WARS1 GALC SMAD5 RASEF NCOA3 SLC68A1 ZNF626 THOC5 HSDL2 TSC1 TARBP2 TINAGL1 NTRK2 SEC61A1 DCAF7 RAI14 ARHGEF12 FTCD AQP9 TMC7 NKX2-3 GNS GNG2 TANC1 COLEC10 DPY19L2 RAPGEF6 CNBD2 MYO5B LIMS2 TACC2 FCER1A CFAP47 NET1 NCAPG2 NHLRC3 STX6 LYPLA1 FBXL16 NDRG2 VPS13D RERE TGFA KCNJ3 FREM1 USHBP1 NPR3 CASQ2 UGT3A1 GIGYF2 SULT1A3 LATS1 ZC3H4 WBP1L GPHN FKBP10 SRPX2 RAB3IP JAK3 KAT6B MED1 CYP3A7 AVPR2 SCN4B BLOC1S5 RINT1 LPIN1 NFIA APOLD1 DOCK9 FAM110C ACADM FMO5 HS1BP3 HSD11B1 FMNL3 KCNN3 EPM2A SPIRE1 SLC6A19 KALRN CASKIN2 KRAS TMTC1 RAI2 HMGCLL1 SYNE2 FLNB L2HGDH LMO7 FBXL4 SALL1 CILP2 DMTN MTMR1 ETS1 TIMP3 PODXL IPO11 SLC28A1 KDR ADD3 SNX30 NDC1 SLC5A8 F8 AJAP1 KAT6A UGT8 EYA3 SORBS1 MAP7 PDE1B EXOG JOSD2 RHOBTB1 ITPKA TCF12 KIF15 DMD ARHGEF2 KIDINS220 SNX1 CDHR2 SH2D4A ALDOB ACBD5 ERMP1 GJB3 BAIAP2 ENPP5 TUB PARD3B SPATA31E1 RUNX1 NHERF2 PKHD1 CXCL12 CFLAR GALNT2 FRS2 CRHBP OSBP2 YTHDF3 PTRH1 ARAF ADH6 ITSN1 CPNE5 CRBN EPCAM MAPKBP1 PIK3AP1 SLC6A13 SLMAP IRF7 FAM171B GATM CANX DDIT4L KTN1 IL10RA PPARGC1A ITGAV PLEKHB2 NR3C2 TESK2 SDR42E1 ALCAM CCDC158 ATXN3 PDZD2 KSR1 IMPA2 TNFRSF18 PAPSS2 RRM1 SLC7A8 FGGY SLC6A12 NCKAP5 CCDC88A SPOCK1 ARHGEF15 XCL1 ATL2 INTS14 RASGRF2 LETMD1 GCNT2 IRF6 RTL10 PUM2 STAM ZIC2 RGS5 ZEB1 PRKN LYPD2 EGFL7 DNER RASGEF1B TBC1D15 SLC3A1 NAT1 CA4 ANKRD31 CPT1C TPCN1 ERVV-1 THAP9 DCAF6 CALD1 MSX2 ERI2 SLC44A2 NOX4 TMEM25 ABTB3 ALMS1 PTPA TEKT2 PIK3R3 RAVER2 CCDC198 GDA PCCA KLHL8 RAB17 RCBTB2 ASB13 DOP1A VPS4B FGFR1 FOSB FABP6 SYNM HSD11B2 RAD54L TJP2 LGR4 C16orf86 FBXO3 WNT9B HEG1 LRRC19 SPATA4 KAZN CST2 BUB1 NCOA7 ROBO1 CPM PLAC1 DMGDH ST6GAL1 MARK1 EDN1 SLC5A1 SUCNR1 HMGCS2 CPEB2 SOWAHB OCLN TCF7L2 ZNF415 NECAB1 DNM1L SUGCT ELOVL7 LGMN TACR1 CCN5 ZNF764 RCAN2 ZNF544 PANK1 RAP1GAP FCHO2 ZDHHC8 CDKL2 MPDZ ZNF248 KIF17 TMCC3 SLAMF7 ABCG1 TMEM219 GPRASP2 COL25A1 PTPRG WDR72 NFIC CLCN4 BKGD CTSG RNF180 CALM3 TGFBR3 EPS15 C4orf33 ZDHHC14 ZNF562 FUT6 ENAM CDH8 IL2 DENND10 TENT4B BSPRY GASK1B ANAPC5 CLEC3B RBM47 ARHGEF16 CNOT8 PTPRB UNC5B HOXB13 GPER1 DMKN STS IFT88 SPEG ARHGEF7 RNF14 USP28 FN1 NBPF1 MYH8 MCF2L NFIB CYP4B1 SLC10A6 CDC42BPB ITGA8 HID1 LDHD AKR7A3 PARP16 ABHD1 EPAS1 IQSEC1 AVPR1A PNPLA7 ZNF225 GDF7 CRPPA GLYR1 HBG2 TRHDE GTF2IRD2B C1orf210 ECT2 PTPN3 DAPK1 LMBR1 METTL15 ZBTB43 NFATC2 SPAG16 LRRFIP2 PPP1R1A MEF2A TMEM45A ZCCHC7 TMCO4 CYP4A11 TMEM47 ARHGAP29 CLYBL ZBTB4 KLF4 ADSS1 HSPA12B ZNF136 FOXI2 MAP2 MAP2K4 MIA2 TDRD7 CAMTA2 FABP4 CC2D2A SCRIB PRKACB ELP2 SH3BP4 SLC25A21 CERKL DOC2B KLRC2 HAMP PDK4 SULT1B1 SEZ6L2 TACC1 GMPR2 ACSL1 SLC17A4 RLN2 DENND1A ABCA2 MSR1 PLG ASTN2 DNASE1L3 HSD3B7 ALG9 PICALM SLC22A23 UGP2 LRBA DENND2C MAPK8 NIPA2 TRIM37 ASPG SLC36A4 SHROOM4 MTUS1 CEP112 TGFBI GDF6 SLC47A1 PDLIM5 MTMR10 TRIQK GLS2 PRMT3 GAPVD1 STK25 MARCHF8 ATP13A4 APBB1 FGFR2 AQP7 TCEAL1 TSPAN33 ZNF433 SON PPFIBP1 TBC1D13 FRMD4B GRAMD1C UACA PIGA PRMT5 SLC22A2 LYRM9 UNC5D KL PMEL TTBK2 AASDH RAMP3 CRY2 ROBO4 CACNA1D CA12 THUMPD1 FRMD3 CRYBG2 PRKAR1A ZNF583 MAPRE2 MARK3 CTNND1 CPEB4 KLHDC7A POLL FAM107A OBSL1 TRMT2B NUCB1 IRF3 PEX1 AURKB TAL1 CDH9 SLC44A4 TCTN1 ZNF366 CIMAP3 HPN ACVR2A C5orf46 MUC4 USP44 SNX11 CALCRL LARS1 PSMD2 NRG2 TMEM232 SLC11A2 CABP1 SLC4A4 ATP8B3 SHF BCAR3 PFKM RIPK1 USP19 ENAH ARHGAP5 AP2A1 ZNF189 SPHK1 ADCY1 HOGA1 NICN1 CCDC42 TNFRSF9 MTERF4 LRRC55 DMXL1 KIAA1217 DLC1 DIRAS2 FREM2 SHOC2 ARHGAP28 AKAP6 AMBRA1 PDE9A SSH1 XPR1 ADGRB1 DERL3 TOX3 CHRM3 NIPAL1 MFAP3 ZNF331 GSTCD SEPTIN10 ATP13A2 STRADA FCN2 LIPA CD36 SH3D19 TRPM2 CEP55 CTDSPL2 CAST CDK13 TBCK F2RL3 RNF38 SYTL3 ZNF551 TROAP HLF ZNF471 GLIS3 PBX1 CDC20 HERC5 NUSAP1 IFT122 PAX2 KDM2B RAPGEF1 AFM SLC29A4 CXXC4 ACADL ABR BTBD7 EXPH5 ABCG2 PGM5 PLS1 PI4KB ADPRH PPIP5K1 PARN ZNF772 GRSF1 TNS1 CCDC148 SHROOM2 IL17RD SMG7 ZDHHC15 POC1B NAPEPLD SEMA6C APBB2 FGD4 OGDHL TJAP1 PRSS8 A1CF PRR5-ARHGAP8 EPHX2 SLC17A3 SGMS2 AP1G1 HHLA2 ICA1 HMBOX1 PDZK1 AR PROM2 DNAJC27 UFSP2 FAM120A RARRES1 SLCO2A1 SASH1 CDCA3 TLCD1 FKTN ARHGEF28 ZNF662 FARP1 LANCL1 GPNMB MAGI1 GABRB3 APOC4 ZNF606 GUCY1A1 TKT THTPA CLEC1A ZNF618 SEC31A FNIP2 SLC38A11 PDE2A KCNJ15 CASP8 LIN54 CMKLR1 TRDMT1 SLC44A3 ZNF106 ASXL3 FKBP11 PCDHAC2 NR3C1 LLGL2 CREB3L2 LINGO4 DDAH1 RHOBTB2 ANK3 PDGFD LIMCH1 MITF SSPN TMEM144 CHD9 LRRC28 CHM ERVFRD-1 BRD8 MYO6 PAM SEC24B FBXW7 MARCHF4 MYH10 HNF1B DPP4 TSPAN7 SYDE2 MACC1 SELP ZMYND11 XPO7 PRDM8 ACHE EXD3 PLXNB3 FECH NKIRAS1 ARX ADGRV1 CHD1L CCDC91 MICU1 MBNL1 JADE1 ADGRG1 KMT2E MAPK10 AMD1 CENPA C14orf180 SVOPL SLC13A1 SP140 S1PR1 SLC9A6 PTK2B EDC3 IQGAP2 CD300LG TREH DIP2C CHCHD3 CASP10 MYL3 SCN4A PRR15L ZFYVE28 TFPI TMEM125 RAD23B SHOX2 DYNC1I2 MBD1 DYNC1LI2 WDR90 SPATA18 BCL2L2 IL27 ANKMY1 UHRF1 SMIM24 DRC4 EDA2R EDA PTPRR PDSS2 SLN CDH1 FEZ2 CSRNP1 NECTIN3 EDAR EDNRB GANAB MAOA PYCARD NBR1 ITGB2 STAMBP LCLAT1 RAPGEF4 CCSER1 RBCK1 C1QTNF9 PKP3 MAN2B2 SLC9A3 BLTP3A KDF1 CES4A ARHGAP24 CD7 SNX2 PKP4 ECHDC3 ALPK3 EEF1A1 BCL2L10 CAVIN2 FAM47E ABCC4 RALGDS ZNF540 ACE2 GTF2I PHYHIPL ADCK5 IFNG SLC27A2 ZC3H14 OTOF HSD17B4 STEAP3 LRRK2 BCL9 DHX37 PCTP PNPLA8 ZNF395 SLK IRAG1 ZNF423 CTH SAA2 SNX19 SERPINA6 NDUFB9 SMARCA4 SYNRG MAP3K4 ABO SST CDH11 ZNF667 ZNF704 PDE7A KCNG1 IGF2BP3 SPATA6 SEMA3G FKBP1A SLC23A2 PRKCZ ESYT2 USP51 SHMT1 TBL1X TOGARAM1 MYRIP SHE ZIK1 CYP4A22 IL6ST HSPA4L EI24 SHMT2 BCOR CES3 AIM2 EXOC3L2 ARFIP1 ZNF260 SEMA5B SNRK FCHO1 EMCN SH3YL1 ZNF33B PLEKHA7 MAGI3 KIAA1671 MYO5A MEF2C TMEM150C TMEM135 HMGCS1 TUBA3E HERC6 SHANK2 EML1 SEMA4D MYOM1 MTM1 DYSF GAREM1 ERBB3 CDS1 TTLL11 SLC25A30 ADAM8 CCDC186 HYAL1 SNX27 PPARA HYAL2 TRPM6 PIEZO2 YWHAZ SLC25A44 PLA2G15 PIP5K1B COBLL1 G6PC1 ADAMTSL4 VEZF1 MYT1 CCDC82 GAB1 DRC9 ATP8A1 AIRIM GPR84 CELF1 INSR SIDT2 TMEM184B IGFN1 ADGRF5 CS TAF1B HUS1B ITPRIP PAN3
Column: 1752-0509-7-S5-S7-S3.xlsx-File3-geneSymbol
Caption: I and stage IV patients (FC≥2 & FDR≤0.001, Additional File 2). Interestingly, more genes (16**3**)  Additional file 3Differentially expressed isoforms between the early and the late stages of KIRC (FC≥2 & FDR≤0.001)  Click here for file

Genes (83): CELF1 PCCA NAA60 ZNF844 NOS1AP OTOF ACADM COL7A1 SORBS2 WDR72 UACA BRD8 AP2A1 BPGM FKBP10 USP19 ANK3 ITPKA BKGD COBL DMRTA1 PTPN3 ZNF320 INTS14 ATE1 LRP2BP KIAA0930 MYO6 KL TJP2 PANK1 MLH3 ABCG2 LRBA CILP CWF19L1 FNIP1 MGRN1 HSDL2 CIMAP3 TBC1D15 SLC2A9 EXD2 ZMYM2 ACVR2A GLYR1 ADGRB1 GNE ELOVL7 FAM135A ING3 ITGA8 ZIC2 ADGRG1 DAB2IP MEF2A PUM2 SAA2 SLC47A1 LIPA FBXL5 CERS2 NR2C1 LMO7 AMOT ARHGAP32 ARB2A NCKAP5 SOWAHB FLRT3 EPB41L5 SMC2 TBC1D14 LIMCH1 DMGDH CDK17 ST6GAL1 ACLY SLC25A30 PKP3 JADE1 ERMP1 YWHAZ
Column: 1752-0509-7-S5-S7-S7.xlsx-File7-geneSymbol
Caption: (tight junction) and ACVR2A (cytokine-cytokine receptor interaction), AMOT and BAI1 (angiogenesis), etc. (Additional File **7**)  Additional file 792 isoforms whose expression abundance is predictive of increased risk of cancer death in stage II and III patients  Click here for file

Genes (521): KRT78 UBE2C KDR CTLA4 CDCA3 GAL3ST2 CEP55 FDCSP MATN4 SLC27A2 DLX4 CNFN MYRIP IL20RB RERGL KIF18B SLC22A24 IL2 CSF2 NR3C2 ZBED2 ZDHHC15 H3C4 ARMC12 GTSE1 C1orf210 NIPAL1 KIF2C PMCH PODNL1 MMP3 DMRT3 SLC6A18 SFN KDELR3 ASPM SHOX2 UGT1A10 CLTRN CARMIL2 GHSR TNFRSF6B SLC7A13 CHST9 CCNB2 SLC13A2 ANKFN1 UNC5D HUS1B DHDH CSAG3 SBSN C1S ADGRB2 C11orf86 ADGRB1 KRT75 FHIP1A FOXI2 HAMP HBG1 HJURP PPP2R2C COL7A1 EYA1 OTX1 TEX19 ACTN2 SLC16A9 CGN HMGCLL1 H2AC4 EMX2 TROAP RNASE2 TNFRSF18 TMEM252 H1-4 TMEM125 MISP ASPG TUBA3E SST S100A7 SPRR3 SOSTDC1 GBA3 LIN7A TOX3 WNT10A MUC4 SLN BSPRY PLXNB3 LBX2 H2AC8 SP8 BCL2L10 IGF2BP3 FREM2 WFDC13 ALDH6A1 ATP1A3 STUM THSD7A SOWAHB ACE2 G6PC1 MDK SSX2 NKX2-3 S100G COL25A1 CENPA EREG SLC6A19 ABTB3 C5orf46 GRIK3 VPREB3 PDGFRL CDH9 GJB2 SULT1B1 CA4 SERPINB4 IQSEC3 LRRN4CL TMEM150C IGF2BP2 LTB ACSS3 SPATA31E1 AIF1L ZNF366 CXXC4 PGCKA1 SLC44A4 TRPM3 ADAM12 SMIM24 NEUROG3 CDK5R2 JSRP1 B3GALT1 MCEMP1 APOC2 ZFP92 HAO2 MMP9 IFNB1 WFDC6 L1CAM LYPD2 STEAP3 MELTF SPACDR ELAPOR1 DNASE1L3 AQP7 ASXL3 OASL GJB4 SYT9 MYBL2 ALDOB PKP3 ASAH2B DQX1 FAM47E RARRES1 SLC5A1 SLC10A6 XCL2 RAB19 GPR84 PPARGC1A MOCOS CTSG AGBL4 PLPP2 CYS1 EPHA10 BUB1 PDK4 SEMA3D FOXP3 CDC20 CNGA1 CLEC18B PAIP2B HMSD E2F7 CD300LG CASQ2 CXCL13 OR2AT4 SLC22A12 CCDC158 APOLD1 SLC16A12 AJAP1 ACADL NTNG2 MUC20 SLC18A2 SCN4A FCER1A IL22RA2 ACTL8 DDX25 CRYBG2 SMPX C1QL1 MAT1A SERPINA3 CDC25C IGDCC4 SLC12A8 SPHK1 SPANXA2 KIF14 PPP1R1A CD70 KCNH3 SERPINF1 CMA1 CAMK2N2 AGTR1 HAS1 ILDR2 ARX FSD1 MLNR LRRC19 CALHM4 PAEP CYP39A1 PLTP OLIG3 MLIP SLC5A8 INSL3 SYN3 TUBB3 NKX2-8 ROS1 GFPT2 VWA5B2 CLIC3 PACRG PIF1 AQP9 ADAMTS14 CTHRC1 SAA1 AQP4 PLAUR TSPAN7 POU2AF1 TIGIT AR DDIT4L ECRG4 GHR GLP1R PGLYRP2 PKMYT1 ELAVL2 SP9 PTPRR QRFPR NSUN7 FGF5 SLC5A10 ANKRD31 CCNA1 PSAT1 DEFB103B ERICH5 SLC52A1 CCSER1 KRT79 CNTNAP5 DNAAF3 GJB3 ANKRD22 MNX1 IGFL2 CDHR4 ALDH1L1 TNIP3 DNER FAM110C KCNG1 HBG2 OR4C6 BATF CCL5 METTL24 NEIL3 ATP2B2 C20orf141 CHRM3 LAG3 FBN2 SRPX2 FOXM1 OTOF FCHO1 RASEF AQP1 TMEM158 C1R RNF43 WDR72 SGSM1 ZNF804B SLCO2A1 ITPKA SLC38A5 IQGAP3 VIPR1 PRDM8 SLC22A2 IL6 PITX1 TREM1 HSD11B2 OGDHL TEKT2 SP5 CALCR TMEM45A SPOCK1 HLF HOXB13 SHISA9 GABRG1 TPPP KDF1 ESRRG PAX2 SNORC TM4SF19 ERVFRD-1 GALR1 CD27 ENAM MIA2 C1QTNF9 IFNG MASP1 NECTIN4 PLA2G2A EFNA5 CNPY1 RNF152 ADCYAP1 AVPR1A LHX8 MAPT IL27 SH2D2A PITX2 LRRC55 KRT4 SLC17A9 MAGED4B RRM2 PDCD1 C6orf118 PHYHIPL IGFN1 CELA2A PRR5-ARHGAP8 FKBP11 AIM2 ZIC2 RIPOR3 CYP4A11 TACR1 TLCD1 NLRP14 CILP AKAP6 DIRAS2 FOSB CATSPER1 C14orf180 SLCO5A1 WNT9B FRMD3 SLC22A8 SLC3A1 FTCD KRT77 OTUD7A AURKB RAD54L RYR2 IGFBP1 EMCN ABCA8 CPNE7 HMGCS2 SIX2 RTL1 CFAP47 PSG1 LINGO4 TRHDE PEBP4 ANO4 COL22A1 KIF20A STMN2 PRAME TNFSF14 PLK1 MYL3 SULT1C4 PKHD1 ADAM8 FRMPD2 KCTD16 CILP2 SVOPL PDIA2 CHI3L2 HCAR3 TEK ENPP5 TNFRSF9 KREMEN2 WFDC5 MT2A PTPRH MMP17 CASR CTXN1 EPYC LARGE2 MFSD2B SLC47A1 DLGAP5 TFAP2A TUBA3D KCNJ15 INHBE WT1 RGS20 NPR3 CFAP276 WFDC10B ATP13A4 EDNRB NEB NICOL1 MSX2 PTPRB EDAR XCR1 ITGA8 SKA1 MYH8 CENPE PYCR1 GYPA ABCG2 TNNT1 KLHL32 PI3 TMEM174 H2BC14 SPIB DAW1 AFM BIRC5 GPRC5A KIF15 ASIP PTTG1 FLRT3 KLRC2 SLPI PANX2 SOX1 H2AC20 MFSD2A OTP KCNN4 CST2 SEMA3G PCK1 FOXA1 SAA4 SAA2 MUC12 IRF6 PLG GIP SIRPG CPZ CD7 CRHBP ADCY5 PDZRN4 PIMREG H3C2 SIX3 NUF2 ATP8B3 XCL1 PLAC1 JAKMIP1 CCN5 ZIC5 ANXA8L1 F2RL3 CEACAM4
Column: 1752-0509-7-S5-S7-S2.xlsx-File2-Gene
Caption: total, 567 genes showed significant expression changes between stage I and stage IV patients (FC≥**2**)  Additional file 2Differentially expressed genes between the early and the late stages of KIRC (FC≥2 & FDR≤0.001)  Click here for file

Paper: PMC4028983
